Gene lists read by software from the paper's tables and supplementary files (Rummagene). Names were converted to human gene symbols, whatever the organism studied; row order is not kept.

Genes (14): AKT1, APP, EGFR, ESR1, GSK3B, HSP90AA1, IGF1R, KDR, MAPT, MCL1, MMP2, MMP9, PIK3R1, PTGS2
Column: ECAM2022-3321099.nxml--Gene_names
Caption: APP, MCL1, PIK3R1, and MAPT with larger degree (degree > 10), as shown in **Table 2**  Potential targets of the SGJY capsule against MMD (degree > 10)AKT1HSP90AA1ESR1EGFRPTGS2GSK3BMMP9MMP2IGF1RKDRAPPMCL1PIK3R1MAPT

Paper: PMC9423969
